Gene lists read by software from the paper's tables and supplementary files (Rummagene). Names were converted to human gene symbols, whatever the organism studied; row order is not kept.

Genes (18): ACADM, ACADS, ACADVL, ADIPOR1, ADIPOR2, ALOX12, BDH2, CPT1A, CPT1B, ECH1, ECHS1, HACL1, HADHB, HAO1, HAO2, PPARA, PPARD, PPARGC1A
Column: mmc1.pdf-3-Gene_Ontologies; mmc4.pdf-25-Gene_Ontologies

Genes (7): AMD1, OAZ1, ODC1, PAOX, SAT1, SMS, SRM
Column: mmc1.pdf-3-Unnamed_0; mmc4.pdf-25-Unnamed_0

Genes (10): ARG1, ARG2, ASL, ASS1, NAGS, NMRAL1, OTC, PSEN1, SLC25A15, SLC25A2
Column: mmc1.pdf-3-Unnamed_1; mmc4.pdf-25-Unnamed_1

Genes (11): CKB, CKM, CKMT1A, CKMT1B, CKMT2, GAMT, GATM, SLC6A11, SLC6A12, SLC6A7, SLC6A8
Column: mmc1.pdf-3-Unnamed_2; mmc4.pdf-25-Unnamed_2

Genes (15): DERA, G6PD, PGD, PGLS, PGM2, PRPS1, PRPS1L1, PRPS2, RBKS, RPE, RPEL1, RPIA, SHPK, TALDO1, TKT
Column: mmc1.pdf-3-Unnamed_3; mmc4.pdf-25-Unnamed_3

Genes (17): ADPRM, DNPH1, GDA, ITPA, NT5C, NT5C1A, NT5C1B, NT5C2, NT5E, NUDT1, NUDT15, NUDT16, NUDT18, NUDT5, NUDT9, PNP, XDH
Column: mmc1.pdf-3-Unnamed_4; mmc4.pdf-25-Unnamed_4

Genes (74): ACADM, ACADS, ACADVL, ADIPOR1, ADIPOR2, ALOX12, AMD1, ARG1, ARG2, ASL, ASS1, BDH2, CKB, CKM, CKMT1A, CKMT1B, CKMT2, CPT1A, CPT1B, DERA, ECH1, ECHS1, G6PD, GAMT, GATM, GDA, HACL1, HADHB, HAO1, HAO2, ITPA, NAGS, NMRAL1, NT5C, NT5C1A, NT5C1B, NT5C2, NT5E, NUDT1, NUDT15, NUDT16, NUDT18, NUDT5, NUDT9, OAZ1, ODC1, OTC, PAOX, PGD, PGLS, PGM2, PNP, PPARA, PPARD, PPARGC1A, PRPS1, PRPS1L1, PRPS2, RBKS, RPE, RPIA, SAT1, SHPK, SLC25A15, SLC25A2, SLC6A11, SLC6A12, SLC6A7, SLC6A8, SMS, SRM, TALDO1, TKT, XDH
Column: mmc3.xlsx-Sheet1-Unnamed_1

Paper: PMC13710552
